Paper: PMC5409825
Source: Rummagene, which extracts columns of genes from supplementary tables. Genes are given as human symbols even where the study used another organism, and not in the table's order.

Column: elife-24655-fig5-data1.xlsx-SuppTable-Unnamed_2
Caption: Lyz2Cre/+ and Scid:AtmC/C:Lyz2Cre/+ BMDMs before and after infection with L. monocytogenes (Figure 5A and **Figure 5—source data 1**)  Gene expression changes induced by L. monocytogenes infection.Normalized log2 probe values for genes up-regulated (≥4 fold, adj. p-value<0.001) in L. m.-infected Lyz2Cre/+and Scid:Atm C/C:Lyz2Cre/+ BMDMs relative to uninfected cells. The fold-change between infected Scid:Atm C/C:Lyz2Cre/+-and infected Lyz2Cre/+ cells for each gene is also shown.DOI: http://dx.doi.org/10.7554/eLife.24655.012
Genes (235): ACSL1, ADAP2, ADAR, AIF1, AKT3, ALDH1B1, AOAH, ARG1, ARID5B, ASS1, ATF3, ATF5, BATF, BATF2, BCL3, BST1, BST2, C1RL, C3, CASP4, CCL2, CCL3, CCL4, CCL5, CCL7, CCRL2, CD200, CD274, CD300LF, CD40, CD55, CD69, CD86, CDC42EP2, CERS6, CFB, CH25H, CLEC2D, CLEC4E, COX6A2, CP, CSF3R, CSRNP1, CST7, CXCL1, CXCL10, CXCL2, CXCL9, DAXX, DCLRE1C, DCN, DDIT3, DENND6B, DHX58, DNMT3L, DST, DTX2, DUSP16, DUSP2, EDN1, ENPP4, EPSTI1, F10, F7, FAM3B, FAS, FCGR1A, FCGR2B, FGD6, FGL2, FLRT2, FPR1, FPR2, GAB1, GADD45B, GBP2, GBP3, GBP5, GBP6, GCA, GLIPR2, GPR18, GPR35, GPR85, GSTT1, GSTT4, GTPBP8, HCAR2, HDC, HMOX1, HP, HSPA1A, HSPA1L, HTR2B, IFI35, IFIT2, IFIT3, IFNB1, IFT22, IGF2BP2, IGFBP7, IGSF9, IKBKE, IL10, IL15, IL15RA, IL1A, IL1B, IL1RN, IL2RG, IL4R, INHBA, INSL6, IRAK3, IRF1, IRF7, ISG20, JAK2, KCNAB1, KIF3C, LCN2, LGALS9, LOX, LRRC25, LRRC8A, LST1, LY6E, LY6S, MAP3K8, MARCHF1, MARCO, MEFV, MITF, MMP13, MMP14, MOV10, MX1, MX2, MXD1, NFKBIZ, NOD1, NOS2, NR1H3, NT5C3A, NUPR1, OAS2, OAS3, OASL, ORM1, P2RY14, PARP12, PARP14, PDE7B, PELI1, PHF11, PILRA, PIM1, PLA2G7, PLAC8, PLCL2, PLPP3, PNPLA1, POU2F2, POU3F1, PPFIBP2, PPM1H, PROCR, PTGER2, PTGES, RASGRP1, RGL1, RIGI, RIN2, RNF114, RNF135, RNF31, RPL3L, RSAD2, S100A8, SAMHD1, SAMSN1, SELENOW, SELL, SERPINB2, SIGLEC1, SIPA1L1, SIRPB1, SLAMF7, SLAMF8, SLAMF9, SLC13A3, SLC15A3, SLC28A2, SLC31A2, SLC36A1, SLC7A11, SLC7A2, SLCO3A1, SLPI, SOAT2, SOCS3, SOD2, SP100, SP140, SPIC, SRC, STAT1, STAT2, SYN1, TAP1, TAP2, TAPBP, THBS1, TIMP1, TLR1, TMCC3, TMEM178A, TNFAIP3, TNFRSF1B, TNFSF10, TNNC1, TOR3A, TRAF1, TRAFD1, TREX1, TRIB3, TRIM21, UBE2L6, UPP1, USP18, VEGFC, ZBP1, ZC3H12A, ZEB1, ZFP36
